Paper: PMC8777220
Source: Rummagene, which extracts columns of genes from supplementary tables. Genes are given as human symbols even where the study used another organism, and not in the table's order.

Column: Table_4.xlsx-Mutational_profile-Gene
Caption: Click here for additional data file
Genes (32): DCC, MSH3, SLC9A9, FBXW7, MYO1B, KRAS, TCF7L2, DMD, EP300, FZD3, TCERG1, CDC27, PTPN12, NRAS, ERBB2, AKT1, PIK3CA, ATM, CDKN2A, CTNNB1, MSH6, APC, TGFBR2, SMAD4, MSH2, TP53, BAX, BRAF, MAP7, GPC6, SMAD2, CASP8
